Paper: PMC4417456
Source: Rummagene, which extracts columns of genes from supplementary tables. Genes are given as human symbols even where the study used another organism, and not in the table's order.

Column: v1.xml-Table_1-Gene
Genes (23): CBFB, CYLD, DDR2, DDX3X, EGFR, ELF3, EP300, ERBB2, FBXW7, FGFR3, FLG, HLA-B, KMT2C, KRAS, MAPK1, NFE2L2, NOTCH1, PIK3CA, PTEN, STK11, TP53, TP63, TRAF3
